Paper: PMC7217064
Source: Rummagene, which extracts columns of genes from supplementary tables. Genes are given as human symbols even where the study used another organism, and not in the table's order.

Column: IJC-146-3354-s005.xlsx-Table_S6-Supplementary_Table_S6_Genes_significantly_upregulated_in_OC2-transfected_MKN74_cell_compared_to_control
Caption: upregulated ≥twofold compared to control (blue circle in Fig. 6 b; Supporting Information Table **S6**)  Table S6. Genes significantly upregulated in OC2‐MKN74 cells compared to the control (MS Excel file)  Click here for additional data file
Genes (397): ABCC2, ABCC6, ACSL5, ACSM3, ACTA2, ADCY6, ADGRB1, ADGRG6, ADM, AGT, AJUBA, AKAP7, ALDH1A1, ANTXR2, APBB1IP, APCDD1, APOBEC3G, APOE, APOL1, APOL2, APOL6, ARMCX5, ATP10A, ATP2C2, ATP6V0A4, ATP6V1C2, B2M, BAIAP2L2, BCAN, BCL2L15, BST2, BTG3, BTN3A1, BTN3A2, BTN3A3, C1QTNF6, C21orf91, CA12, CADM1, CAMK1D, CAMK2B, CASP10, CC2D2A, CCDC152, CCL5, CCND2, CCNG2, CD44, CDC25B, CDKN1C, CEMIP, CFB, CLDN3, CLEC7A, CLIC5, CLTRN, CMBL, CMPK2, COL12A1, CRABP2, CRAT, CSF1, CTNNAL1, CTTNBP2, CUX2, CXCL1, CXCL10, CXCL14, CXCL8, CYFIP2, CYP1A1, CYP2R1, CYP4V2, DAB2, DDAH1, DDX60, DDX60L, DGAT2, DGLUCY, DHRS2, DHX58, DMD, DNMT3B, DPP4, DRAM1, DTX3L, EDARADD, EFHD1, EFR3B, EFS, EGLN3, EHF, EIF2AK2, ELF3, EML1, ENTPD8, EPAS1, EPB41L2, EPHB2, EPS8, ERVH48-1, FAAH, FAR2, FAS, FAT2, FCGRT, FGFR2, FGFR4, FIBCD1, FN1, FST, FZD7, GAL3ST2, GARIN5A, GAS6, GATA6, GBP1, GBP3, GCNT2, GCNT3, GDF15, GJA1, GLRX, GNE, GPC4, GPNMB, GPR158, GPRASP3, GPRC5C, GPT2, GRIN2D, GZMB, H1-2, H2BC12, H2BC21, H2BC9, HCAR1, HELZ2, HERC5, HERC6, HFE, HLA-A, HLA-B, HLA-C, HLA-DQB1, HLA-F, HMGA2, HNF1B, HOXA10, HOXA3, HOXC10, HSH2D, HUNK, ID2, ID3, ID4, IDH2, IER5L, IFI16, IFI27, IFI35, IFI44, IFI44L, IFI6, IFIH1, IFIT1, IFIT2, IFIT3, IFIT5, IFITM1, IFITM2, IFITM3, IGF2BP1, INSL4, IRF7, IRF9, ISG15, ISG20, ISL1, ITIH5, IVNS1ABP, JAM3, JAZF1, KCND1, KCNK5, KHDRBS3, KIF5C, KRT20, KRT31, KRT5, KSR1, LAMP3, LAP3, LGALS3BP, LGALS9, LGI2, LGR4, LHFPL6, LMX1B, LOXL4, LPAR1, LRG1, LRP2, LRSAM1, LY6E, LYZ, MAL2, MCOLN3, MICB, MLLT11, MMP1, MMP15, MOB3A, MORN3, MSMB, MSX1, MT2A, MT4, MTMR11, MTSS1, MUC13, MUC3A, MVB12B, MX1, MX2, MYO1B, MYO1E, NEU4, NHERF1, NLRC5, NOTCH1, NPTX1, NRARP, NREP, NRG1, NRXN2, NSMF, NUAK1, OAS1, OAS2, OAS3, OASL, ONECUT2, P2RY6, PAQR8, PARM1, PARP10, PARP12, PARP14, PARP8, PARP9, PCDH17, PCDH7, PCDHA4, PCDHB16, PCDHB8, PCLO, PCSK9, PDE5A, PDE9A, PDGFC, PGGHG, PHF11, PHYHIPL, PIK3C2G, PIP5K1B, PKIB, PLAAT4, PLB1, PLSCR1, PLXDC2, PML, POMT1, PPARG, PPM1H, PPM1K, PPP2R2B, PRLR, PSMB9, PSME1, PTPRG, PXDC1, PYCR1, RASA3, RASGRP2, RASSF10, RASSF5, RBCK1, RBMXL1, RCOR2, REC8, RFTN1, RGL1, RGS2, RHOBTB1, RIGI, RIMS2, RNF144A, RNF213, RPH3AL, RSAD2, RTN1, SAMD12, SAMD9, SAMHD1, SCML2, SECTM1, SEMA3A, SEMA3F, SEMA6B, SERPING1, SFMBT2, SFTA2, SGK2, SH3BGRL, SH3TC1, SHC2, SHFL, SIGLEC6, SIRPA, SLC12A3, SLC12A7, SLC1A1, SLC1A3, SLC22A11, SLC26A11, SLC28A3, SLC37A1, SLC40A1, SLC7A4, SLC7A8, SLFN11, SLFN12, SMARCA1, SMPDL3A, SMTNL2, SNAP25, SNCG, SNX7, SOCS2, SOX12, SP100, SP110, SPARC, SPATA18, SPOCK1, SPRY1, ST3GAL6, STAT1, STAT2, STAT6, SUGCT, TAP1, TDRD1, TDRD7, TENT5A, TESC, TET1, TFPI2, TGM3, THBS1, TLE4, TMC8, TMCC3, TMEM98, TMPRSS2, TMT1A, TNFRSF11A, TNFSF10, TNFSF15, TNFSF9, TNNT2, TP63, TPK1, TRIM21, TRIM38, TRPV6, TSPAN5, UBE2L6, UNC93B1, UPK1B, USH1C, USH1G, USP18, USP25, UST, VAV3, VRTN, WHRN, WTIP, XAF1, XAGE3, ZCCHC3, ZDHHC8, ZNF556, ZNF595, ZNF883

Column: IJC-146-3354-s002.xlsx-Table_S3-Unnamed_14
Caption: with OC2: 224 peaks in OC2‐AGC cells (Supporting Information Fig. S1 c and Table **S3**)  Table S3. OC2 peaks significantly increased over fourfold at the promoter region in OC2‐AGS cells compared to the control (MS Excel file)  Click here for additional data file
Genes (179): AATF, ABR, ACSL5, ACVR1, ADAMTS12, ADH1A, AGPAT5, AHCYL2, AKIRIN2, ALOXE3, ANO8, ARID5B, ARMCX5, ARRB2, ATF5, ATMIN, BAHCC1, BASP1, BMPR1A, BNIP2, BRI3BP, C4orf46, CBX5, CCDC38, CCN3, CENPN, CEP55, CER1, CFB, CNIH1, CNOT9, COA3, CTTNBP2NL, CTXN3, DAB2, DAPK2, DCLK1, DIXDC1, DLC1, DNASE1L1, DNMBP, DRC9, DUSP4, DYNC2H1, E2F5, EEA1, EIF2AK2, ESM1, ETV6, EXOSC5, FAM217B, FDX2, FKBP4, FMO1, FNBP4, FOXN3, FTSJ1, FZR1, GAB2, GABRA3, GALNT2, GARRE1, GGCX, GSTA4, GXYLT1, H3C1, H3C11, H4C4, HABP2, HNF4A, HNF4G, IFRD1, IGF2BP3, IL1RN, ILF2, ING5, ISCU, ISG20L2, KCNQ3, KDM8, KLF7, KLHL25, KLHL32, KRTAP2-3, LAPTM4B, LDLR, LGR5, LINS1, LIPN, LRRC49, LUC7L3, MAGED2, MAGI3, MCTS1, MGST1, MGST3, MMP10, MPND, MRPL30, MRPS15, MS4A8, MTUS2, MVK, MYOF, NAA20, NCOA6, NDC1, NFIA, NMRK1, NNMT, NUDCD1, NUP88, PARD6B, PDE4B, PHF20L1, PHTF1, PIM1, PLEKHA1, PLEKHA5, PLPPR2, PM20D2, PMEL, PPP6R3, PRELID3B, PREP, PRMT2, RNF141, RPS11, RUMY2, S100A10, S100A13, SAFB, SAFB2, SALL4, SDCBP2, SENP5, SKA2, SLC28A1, SLC35A5, SMARCA4, SNX3, SPAST, SUCLA2, TAF4, TANGO6, TAS2R39, TAS2R7, TBL1X, THAP4, TINF2, TM2D1, TMED7-TICAM2, TMEM114, TMEM126A, TMEM161A, TMEM214, TNFRSF10D, TNFRSF21, TRMU, TSHZ2, TTC39C, TXNDC12, UBE2D2, UCKL1, USO1, UTP3, UTS2B, UXT, VCP, VSTM5, VTN, WDR13, XAB2, ZBTB32, ZFHX3, ZNF428, ZNF585B, ZNF623, ZNF93

Column: IJC-146-3354-s002.xlsx-Table_S3-Unnamed_15
Genes (177): AATF, ABR, ACSL5, ACVR1, ADAMTS12, ADH1A, AGPAT5, AHCYL2, AKIRIN2, ALOXE3, ANO8, ARID5B, ARMCX5, ARRB2, ATMIN, BAHCC1, BASP1, BMPR1A, BNIP2, BRI3BP, C4orf46, CBX5, CCDC38, CENPN, CEP55, CER1, CFB, CNIH1, CNOT9, COA3, CTTNBP2NL, CTXN3, DAB2, DAPK2, DCLK1, DIXDC1, DLC1, DNASE1L1, DNMBP, DRC9, DUSP4, DYNC2H1, E2F5, EEA1, EIF2AK2, ESM1, ETV6, EXOSC5, FAM217B, FDX2, FKBP4, FMO1, FNBP4, FOXN3, FTSJ1, FZR1, GAB2, GABRA3, GALNT2, GARRE1, GGCX, GSTA4, GXYLT1, H3C1, H3C11, H4C4, HABP2, HNF4A, HNF4G, IFRD1, IGF2BP3, IL1RN, ILF2, ING5, ISCU, ISG20L2, KCNQ3, KDM8, KLF7, KLHL25, KLHL32, KRTAP2-3, LAPTM4B, LDLR, LGR5, LINS1, LIPN, LRRC49, LUC7L3, MAGED2, MAGI3, MCTS1, MGST1, MGST3, MMP10, MPND, MRPL30, MRPS15, MS4A8, MTUS2, MVK, MYOF, NAA20, NCOA6, NDC1, NFIA, NMRK1, NNMT, NUDCD1, NUP88, PARD6B, PDE4B, PHF20L1, PHTF1, PIM1, PLEKHA1, PLEKHA5, PLPPR2, PM20D2, PMEL, PPP6R3, PRELID3B, PREP, PRMT2, RNF141, RPS11, RUMY2, S100A10, S100A13, SAFB, SAFB2, SALL4, SDCBP2, SENP5, SKA2, SLC28A1, SLC35A5, SMARCA4, SNX3, SPAST, SUCLA2, TAF4, TANGO6, TAS2R39, TAS2R7, TBL1X, THAP4, TINF2, TM2D1, TMED7-TICAM2, TMEM114, TMEM126A, TMEM161A, TMEM214, TNFRSF10D, TNFRSF21, TRMU, TSHZ2, TTC39C, TXNDC12, UBE2D2, UCKL1, USO1, UTP3, UTS2B, UXT, VCP, VSTM5, VTN, WDR13, XAB2, ZBTB32, ZFHX3, ZNF428, ZNF585B, ZNF623, ZNF93

Column: IJC-146-3354-s004.xlsx-Table_S5-Supplementary_Table_S5_Genes_significantly_upregulated_in_OC2-transfected_AGS_cell_compared_to_control
Caption: OC2‐AGS cells compared to control (red circle in Fig. 6 b; Supporting Information Table **S5**)  Table S5. Genes significantly upregulated in OC2‐AGS cells compared to the control (MS Excel file)  Click here for additional data file
Genes (477): AARS1, ABCA3, ABCC3, ABLIM2, ABLIM3, ABTB1, ACSL5, ADAMTS13, ADAMTS14, ADGRA2, ADGRB2, ADGRF1, ADIRF, ADM2, ADSS1, AFDN, AGA, AHNAK2, AIF1L, ALDH3A1, ALDH3B1, ALKBH7, ALOX12B, ALOX5, ALPG, ALPK1, ALPP, ALS2CL, AMN, ANGPT2, ANKRD9, ANO1, ANXA1, ANXA9, APOA2, APOBEC3H, APOD, APOL6, AQP1, ARHGEF10L, ARHGEF2, ARRDC4, ARSG, ASGR1, ASNS, ASS1, ATF4, ATP10B, ATP2C2, ATP8B2, AXL, AZGP1, BAIAP2L2, BBC3, BCAM, BCAN, BCL6, BDKRB2, BICDL2, BLACAT1, BTG2, C1orf116, C22orf23, CACNG6, CALCOCO1, CAPN5, CAPN8, CARD11, CARF, CARS1, CBX4, CBX7, CCDC85B, CCL5, CD22, CD83, CDC42EP5, CDH11, CDK18, CDKN1C, CEACAM1, CEACAM19, CEACAM5, CEACAM6, CEBPB, CEBPG, CEMIP, CES3, CFAP263, CFB, CFD, CFI, CHAC1, CHI3L1, CHPF, CIMAP1B, CLDN9, CLIP2, COL13A1, COL16A1, COL17A1, COL4A1, CREB3L1, CRYL1, CSTA, CTH, CX3CL1, CXCL11, CYSRT1, DBP, DDIT3, DDIT4, DEGS2, DEPTOR, DES, DHRS2, DKK4, DNPH1, DPEP1, DUSP6, ECM1, ECM2, EDAR, EFNB1, EGFR, EHF, EIF4EBP1, EML2, EMP1, ENDOD1, ENKD1, EPS8L1, EPS8L3, ERICH2, ERRFI1, ESPN, FADS3, FAHD2B, FAM167A, FBXO32, FGF21, FGF9, FKBP10, FLNC, FLYWCH1, FOLR1, FOS, FOXO1, FPR3, FUT1, FUT3, GAA, GABARAPL1, GALNT5, GAS6, GCNT3, GDF15, GGACT, GGT1, GJC2, GLI1, GNE, GPR153, GRB10, GRB7, GSAP, GSDMA, GSTM4, GTPBP2, H6PD, HBEGF, HERPUD1, HINT2, HIVEP2, HKDC1, HLA-A, HLA-DQB1, HLA-F, HOXB9, HPGD, HPN, IDUA, IER5, IER5L, IFIT2, IFITM2, IFNL1, IGFBP6, IGFL2, IGIP, IGSF9B, IL10, IL20RB, IL2RG, IL7, INHBE, INPP5D, ISG20, ITGA3, ITGA7, JAG2, JDP2, JUND, KCNAB2, KCNC3, KCNN4, KCNQ1, KIF21B, KLF2, KLHL30, KLHL5, KLK14, KLK6, KLK8, KRT13, KRT16, KRT17, KRT23, KRT6A, KRT81, KRT86, KYAT1, LAMA5, LAMB3, LAT2, LCK, LDLRAD4, LEMD1, LGALS4, LGALS7B, LHPP, LIPH, LONRF1, LPAR5, LPCAT4, LRRC75A, LTBP2, LTBP4, LURAP1L, LY6D, LY6G6C, LY75, LYPD3, LYPD6B, LYRM9, MACROD1, MAP1B, MAPK8IP3, MAPRE3, MBNL2, MCTP1, MEGF6, MEIS3, MELTF, METTL27, MFGE8, MLXIPL, MNX1, MOCOS, MOGAT3, MORN4, MSLN, MTHFD2, MUC20, MXI1, MYCN, MYH4, MYL12A, MYO15B, MYO1F, NCF2, NDRG1, NECTIN4, NEK3, NNMT, NOD1, NOP53, NOTCH3, NOXA1, NPIPA1, NT5M, NTM, NTSR1, NUDT6, NUPR1, OAF, OASL, ONECUT2, OSBPL5, PABPC1L, PADI1, PADI3, PALD1, PALM3, PAQR5, PCED1A, PCED1B, PCK2, PDCD4, PDE4D, PDF, PDZK1IP1, PEMT, PGGHG, PGLS, PHLDA1, PHYKPL, PIM1, PIP5KL1, PITPNM3, PKD1, PKIB, PLAAT4, PLAT, PLAUR, PLD3, PLP1, PLXNB3, PMAIP1, PODXL, POLR2M, PPARA, PPM1M, PRAP1, PRDM1, PRF1, PRKAB2, PRODH, PROM2, PROX1, PRR15L, PRR5L, PRR7, PRR9, PRSS1, PRSS22, PRX, PSAT1, PSPH, PTGES, PTGS2, PTK6, PTP4A3, PTPRM, PTPRU, PTRH1, RAB43, RAB5IF, RAET1L, RASIP1, RBCK1, REEP6, REG1A, REG3A, REX1BD, RGS6, RHBDL1, RHEBL1, RHPN1, RIN1, RINL, RNASE1, RORC, RPH3AL, RTN4RL2, S100A14, S100A9, S100P, SAV1, SCEL, SCML1, SCNN1A, SDHAF4, SECTM1, SERPINA3, SERPINB2, SERPINE1, SERPINF1, SERPING1, SESN2, SH2B3, SH3TC1, SHC2, SHMT2, SKAP1, SLC16A3, SLC16A4, SLC16A5, SLC1A4, SLC1A5, SLC26A9, SLC27A1, SLC28A3, SLC2A1, SLC2A10, SLC2A12, SLC3A2, SLC43A1, SLC4A5, SLC67A1, SLC6A9, SLC7A1, SLC7A11, SLC7A5, SLCO2B1, SLCO3A1, SLCO4A1, SLFN5, SLPI, SMIM14, SMPX, SNCG, SOWAHB, SP5, SPP1, SPRR2D, SRCIN1, SRMS, ST6GALNAC2, STEAP2, SYT7, SYT8, SYTL1, SYTL5, TACSTD2, TBC1D8, TCEA2, TCP11L2, TEX19, TFF1, TFPI, TGFB3, TGM2, THBS3, THSD4, TLDC2, TLR6, TM4SF1, TMC4, TMEM160, TMEM187, TMEM229B, TMEM45B, TMEM86A, TMPRSS3, TMPRSS4, TMTC4, TNFSF15, TPGS1, TPPP, TRABD2B, TRAPPC6A, TRIM29, TRPV6, TSC22D1, TSEN15, TSPAN1, TSTD1, TTLL1, TUBE1, TXNIP, UNC93A, UPK2, USH1C, VEGFA, VILL, WARS1, WDR31, XRCC4, YPEL1, YPEL3, ZBTB20, ZBTB32, ZC3H6, ZNF48, ZNF524, ZNF862

Column: IJC-146-3354-s003.xlsx-Table_S4-Unnamed_14
Caption: S3 and 1,353 peaks in OC2‐MKN74 cells (Supporting Information Fig. S1 d; Supplementary Table **S4**)  Table S4. OC2 peaks significantly increased over four‐fold at the promoter region of OC2‐MKN74 cells compared to the control (MS Excel file)  Click here for additional data file
Genes (1033): A1BG, AARS2, AASS, AATF, ABCC1, ABCG5, ABITRAM, ABLIM1, ABR, ABTB2, ACAA2, ACBD3, ACKR2, ACSL5, ACSS3, ACTL6A, ACVR1, ACVR1B, ADAMTS12, ADAMTS4, ADAR, ADCK2, ADGRF3, ADGRG7, ADH1A, ADHFE1, ADSS2, AGBL5, AGPAT1, AGPAT4, AGPAT5, AHCYL2, AIP, AK4, AKAP12, AKNAD1, AKR1C3, ALDH3A1, ALDH4A1, ALDH5A1, ALOXE3, ALS2CL, AMMECR1L, AMT, ANAPC11, ANGEL2, ANGPT1, ANGPTL3, ANKFY1, ANKHD1-EIF4EBP3, ANKRA2, ANKRD34C, ANO5, ANO6, ANO8, ANP32D, ANXA7, AP1M2, AP3M2, AP3S2, APBB1, APCS, APOH, APOL6, APP, APRT, ARHGDIA, ARHGDIB, ARHGEF1, ARID5B, ARL14EPL, ARL5B, ARMCX5, ARRB2, ARRDC3, ASAH2B, ASGR2, ASH2L, ASIC1, ATF1, ATF5, ATF7IP, ATP11B, ATP1A1, ATXN7L2, AZI2, B3GALT1, BACH1, BAHCC1, BAIAP2L1, BAK1, BAMBI, BASP1, BAZ2B, BBX, BCL2, BIK, BLCAP, BLOC1S2, BLVRB, BMPR1A, BNIP2, BRD10, BRD3OS, BRDT, BRI3BP, BYSL, C11orf71, C14orf119, C18orf32, C1orf198, C1orf94, C22orf15, C2CD5, C3orf49, C4orf46, C6orf62, C8A, C9orf78, CACNG7, CALHM6, CAP2, CAPN2, CAPS2, CARF, CASP2, CBX5, CBX8, CCDC12, CCDC152, CCDC34, CCDC47, CCDC62, CCDC91, CCL20, CCL24, CCL8, CCN2, CCN3, CCNB1IP1, CCNJL, CCNL1, CCNY, CCPG1, CCSER1, CCT8, CD200R1, CD36, CD46, CD5, CD68, CDC50B, CDCP2, CDHR2, CDK14, CDK2AP1, CEBPA, CELF6, CENPN, CEP55, CEP78, CER1, CERS5, CERS6, CFAP141, CFAP184, CFAP20, CFAP43, CFAP77, CFB, CFDP1, CFL1, CHAT, CHD9NB, CHMP3, CHMP7, CHODL, CHORDC1, CHRNB3, CHST11, CHST9, CLCA1, CLDN8, CLGN, CLIC5, CLK1, CLK3, CNFN, CNIH1, CNOT10, CNOT9, COA3, COMP, COPS3, COPS7A, COPS8, CORO2B, COX10, COX16, COX4I1, COX6B2, COX7A2L, CPD, CRISPLD1, CRISPLD2, CRPPA, CRTAM, CSNK1A1, CST8, CSTF2T, CTDSPL2, CTR9, CTTNBP2NL, CTXN3, CXCL1, CXCL2, CXCL3, CXCL6, CXCR2, CXXC5, CYB5R3, CYFIP2, CYP2C18, CYP4A22, CYP51A1, DAB1, DAB2, DAP, DAPK2, DBN1, DCDC1, DCLK1, DCP1B, DDI2, DDX5, DEFB115, DEFB132, DENND2A, DEPDC1B, DGUOK, DHX15, DHX29, DIAPH3, DIRAS1, DIXDC1, DLC1, DLG2, DLGAP5, DLL1, DMAC2L, DMBT1, DNAI4, DNAJC1, DNAJC30, DNASE1L1, DND1, DNMBP, DNPEP, DOLPP1, DPPA2, DPYSL3, DRC9, DSC1, DTWD1, DUSP11, DUSP22, DUSP29, DUSP4, DYNC2H1, DZIP1L, E2F5, EDARADD, EDEM2, EEA1, EEF2, EGF, EGR2, EHF, EID1, EIF4E, ELANE, ELK1, EMG1, EPAS1, EPHB1, EPS15, ERC1, ERCC2, ERCC3, ERICH2, ERICH5, ERMAP, ESF1, ESM1, ESR1, ESYT2, ETS2, ETV6, EVI5L, EXOC5, EXOSC5, EXTL2, FABP2, FABP5, FABP6, FAM111A, FAM120B, FAM13C, FAM161B, FAM171B, FAM186B, FAM217B, FAN1, FAS, FBH1, FBLN5, FBXO7, FDX2, FFAR2, FGB, FGD3, FGF14, FGG, FHIP1B, FILIP1, FITM1, FKBP4, FLOT1, FLOT2, FMNL2, FN3K, FNBP4, FOXN3, FRAS1, FRMD3, FSIP1, FTCDNL1, FTSJ1, FXN, FZR1, GAB2, GABARAP, GABBR1, GABPA, GABRA3, GALM, GALNT13, GALNT2, GALNT7, GAN, GARRE1, GATA3, GGCX, GINS3, GJB1, GK, GLIS2, GNAT3, GOLM1, GOLT1A, GPC1, GPR151, GPRC5B, GRAMD1B, GREB1, GRIA3, GSTA4, GSTP1, GTF2A2, GTPBP1, GXYLT1, H1-8, H2AC16, H2AX, H2BC7, H3C1, H3C11, H4C13, H4C4, HABP2, HBP1, HDAC8, HECTD4, HEXB, HEY1, HIF3A, HINT3, HIVEP3, HLA-DRA, HLA-G, HMCES, HMGN5, HMMR, HMOX1, HNF4A, HNF4G, HNRNPA2B1, HNRNPH2, HNRNPR, HOXA3, HOXB4, HOXB6, HOXB9, HOXC11, HP, HSD17B2, HSDL2, HSF2BP, HSPA1L, IAPP, IBTK, IER3IP1, IFIT3, IFIT5, IFNLR1, IFRD1, IFT52, IFT70B, IKZF2, IL17B, IL1RN, IL21R, IL31RA, ILF2, ING5, INTS6L, IPO7, IQCB1, IQGAP2, ISCU, ISG20L2, ITFG2, ITGA7, ITGB1BP2, ITPRIP, IWS1, JADE1, JADE3, JAKMIP3, JAZF1, JPT1, KALRN, KATNAL2, KATNB1, KBTBD3, KCNAB1, KCND1, KCNIP4, KCNQ3, KCNS1, KCP, KDM8, KHK, KIAA0513, KIAA1217, KIF3A, KIFC3, KLF3, KLF7, KLHDC9, KLHL10, KLHL25, KLK10, KLK2, KMT5B, KRI1, KRTAP1-1, KRTAP2-3, LAD1, LAMTOR1, LAPTM4A, LAPTM4B, LARP7, LATS1, LCE3E, LCE6A, LDAF1, LDLR, LDLRAD3, LFNG, LGALS3, LGI1, LGI2, LGR5, LIAT1, LIN28A, LIN54, LINS1, LIPG, LIPH, LIPI, LIPN, LMNTD2, LMTK2, LMX1B, LONP2, LORICRIN, LRR1, LRRC3B, LRRC49, LSM5, LUC7L3, LYRM2, LYSMD2, LYZ, MAGED2, MAGI3, MAN2A1, MAP3K5, MAPK10, MAPRE3, MARCHF10, MARCHF9, MAST3, MATR3, MAX, MBLAC2, MC3R, MCAM, MCCC2, MCTS1, MDH1, MEIS1, MEMO1, METTL22, MFAP3L, MFN2, MGAT5B, MGST3, MICOS13, MID1, MIGA1, MIIP, MINDY4, MKRN2OS, MLH1, MLIP, MLLT11, MLPH, MMP10, MN1, MNT, MON1B, MORF4L2, MORN3, MOSPD1, MPND, MPZL1, MRPL30, MRPL42, MRPS15, MS4A8, MSANTD4, MSH6, MTERF3, MTFR1, MTMR11, MTSS1, MTUS1, MTUS2, MVB12A, MVK, MXI1, MYLK3, MYO1A, MYOCD, MYOF, MYOT, MYPN, MZF1, N4BP2L2, NAA20, NADK2, NADSYN1, NAT8, NAXD, NBR1, NCDN, NCOA6, NCS1, NDC1, NDRG2, NDST4, NEDD4L, NEK10, NFATC1, NFIA, NFKBIA, NGDN, NHLH2, NHSL1, NHSL2, NIM1K, NINL, NKX2-2, NKX2-3, NME4, NMRK1, NMUR2, NNMT, NNT, NOBOX, NOL4, NPC2, NR1H3, NR4A2, NRARP, NTN4, NTRK1, NUDT12, NUP85, NUP93, NXPH4, OGFRL1, OGT, OLFM3, OMA1, OR10H2, OR11H12, OR11H2, OR13C2, OR13D1, OR1G1, OR1L6, OR1Q1, OR2B3, OR2J3, OR2T8, OR2Y1, OR52N4, OR6K6, OR8K1, OR8K3, OSTF1, OTUD5, OTUD6B, OTX1, OXTR, PAAF1, PAICS, PAK1IP1, PAQR9, PARD6B, PATE4, PATJ, PCDHB6, PCF11, PCM1, PDCD10, PDE4D, PDGFC, PDHB, PDIK1L, PDLIM5, PDXDC1, PELP1, PET117, PEX1, PGK1, PGPEP1L, PHACTR4, PHF20L1, PHF21B, PHIP, PHKG1, PI4KB, PIGT, PIM1, PIP4P2, PJA2, PKD1L3, PLCB4, PLD2, PLEC, PLEKHA1, PLEKHA5, PLEKHF1, PLEKHG3, PLEKHG5, PLEKHO2, PLEKHS1, PLPPR2, PLTP, PLXDC1, PM20D2, PMEL, PMEPA1, PNP, POC1B, POGK, POLR2D, POLR3GL, POMZP3, POU4F1, PPIG, PPP1R3F, PPP2CB, PPP6R3, PRDM15, PRDM2, PREP, PREX2, PRICKLE2, PRKACA, PRKD3, PRPF38A, PRPF40B, PRR13, PSAT1, PSKH2, PSORS1C2, PSTPIP2, PTPRA, PTPRC, PTPRZ1, QTMAN, R3HDM2, RAB9A, RAD51AP1, RADIL, RAI2, RANBP6, RANGRF, RAP1B, RASGRP3, RASSF5, RBCK1, RBM14, RBM23, RBM33, RBMS1, RBP7, RCAN2, RCAN3, RCC2, RCCD1, RELCH, REXO4, RFC3, RFX4, RFXANK, RGMB, RGS9, RHCE, RHOA, RHOBTB1, RIF1, RIMBP3, RIMBP3C, RIMS1, RIN2, RMDN1, RNASE11, RNASE3, RNASE7, RNF114, RNF125, RNF128, RNF187, RNF20, RNF34, ROCK1, RORB, RPH3AL, RPL19, RPL6, RPP30, RPS11, RPS15A, RPS26, RPS29, RPS3A, RRAGA, RRAGC, RRM1, RRP15, RTL8A, RUFY1, RUMY2, RUMY3, RXRA, S100A10, S100A13, S100G, SAFB, SAFB2, SALL4, SAMD9, SAMD9L, SAMHD1, SBSN, SCAND3, SCLT1, SCN2A, SCN9A, SDCBP2, SEMA6A, SENP5, SEPTIN2, SERPINA11, SETDB2, SETMAR, SF3B6, SFMBT2, SFR1, SGIP1, SGMS2, SH2D1A, SH3GL3, SH3PXD2A, SH3PXD2B, SHC4, SIGLEC7, SIRT7, SIX1, SIX5, SKA2, SLAIN2, SLC11A2, SLC12A6, SLC22A9, SLC25A12, SLC25A25, SLC25A30, SLC25A40, SLC30A2, SLC35A5, SLC35G1, SLC36A1, SLC39A8, SLC39A9, SLC3A2, SLC6A9, SLC9A1, SLC9A6, SLFN12, SLFN12L, SLITRK1, SMAD1, SMAD5, SMARCA4, SMARCA5, SMC4, SMCP, SMG1, SMIM10L2B, SMIM13, SMNDC1, SMPD4, SNPH, SNRNP70, SNRPB2, SNTB2, SNX16, SNX2, SNX3, SNX7, SOD3, SOX2, SOX4, SOX5, SPAG17, SPAST, SPATA31F1, SPATA46, SREBF2, SRF, SRSF8, SS18, SSRP1, ST3GAL6, ST8SIA2, STAG2, STPG4, STRA6, STUM, STX4, STYXL1, SUCLA2, SULF1, SULF2, SUPT16H, SYCP2, SYNJ2BP-COX16, TAF3, TAF4, TANC1, TANGO6, TAS2R39, TAS2R7, TBC1D32, TBCK, TBL1X, TENT4A, TFF3, TGIF1, THAP4, THOP1, TIA1, TIMM44, TIMP4, TINF2, TLCD5, TLE6, TM2D1, TMCO6, TMED7-TICAM2, TMEM114, TMEM125, TMEM126A, TMEM132B, TMEM161A, TMEM205, TMEM214, TMEM221, TMEM235, TMEM263, TMEM62, TMT1A, TMX4, TNFRSF10A, TNFRSF10D, TNFRSF21, TNFSF13, TNFSF13B, TOMM40L, TOMM7, TP53BP1, TPD52L1, TPGS1, TRIM50, TRIML1, TRMT44, TRMU, TROAP, TRPC4AP, TSC22D1, TSG101, TSHZ2, TSNAXIP1, TSPYL4, TSR2, TTC14, TTC19, TTC36, TTC39C, TTI2, TUBB4B, TXLNA, TXNDC11, TXNDC12, UBAP1L, UBE2D2, UBL4B, UBN2, UBXN8, UCKL1, UCP3, UGCG, UGT1A1, UGT1A9, UGT2B11, UNC5D, UNC93B1, UNCX, USF1, USO1, USP6NL, USPL1, UTP3, UTS2B, UXT, VAMP1, VANGL2, VAV2, VCP, VEGFA, VEPH1, VKORC1L1, VN1R4, VPS11, VPS35, VPS4A, VSTM5, VTN, VWA3B, WBP1L, WDR13, WFDC11, WHR1, WNK1, XAB2, YWHAZ, YY1, ZBED11, ZBTB32, ZBTB43, ZC4H2, ZCCHC24, ZEB1, ZFHX2, ZFHX3, ZFPL1, ZMAT1, ZNF195, ZNF213, ZNF234, ZNF354A, ZNF398, ZNF41, ZNF423, ZNF428, ZNF429, ZNF443, ZNF474, ZNF491, ZNF516, ZNF518A, ZNF521, ZNF529, ZNF552, ZNF585B, ZNF587, ZNF594, ZNF609, ZNF623, ZNF689, ZNF699, ZNF749, ZNF804A, ZNF836, ZNF93, ZYG11A

Column: IJC-146-3354-s003.xlsx-Table_S4-Unnamed_15
Genes (1027): A1BG, AARS2, AASS, AATF, ABCC1, ABCG5, ABITRAM, ABLIM1, ABR, ABTB2, ACAA2, ACBD3, ACKR2, ACSL5, ACSS3, ACTL6A, ACVR1, ACVR1B, ADAMTS12, ADAMTS4, ADAR, ADCK2, ADGRF3, ADGRG7, ADH1A, ADHFE1, ADSS2, AGBL5, AGPAT1, AGPAT4, AGPAT5, AHCYL2, AIP, AK4, AKAP12, AKNAD1, AKR1C3, ALDH3A1, ALDH4A1, ALDH5A1, ALOXE3, ALS2CL, AMMECR1L, AMT, ANAPC11, ANGEL2, ANGPT1, ANGPTL3, ANKFY1, ANKHD1-EIF4EBP3, ANKRA2, ANKRD34C, ANO5, ANO6, ANO8, ANP32D, ANXA7, AP1M2, AP3M2, AP3S2, APBB1, APCS, APOH, APOL6, APP, APRT, ARHGDIA, ARHGDIB, ARID5B, ARL14EPL, ARL5B, ARMCX5, ARRB2, ARRDC3, ASAH2B, ASGR2, ASH2L, ASIC1, ATF1, ATF7IP, ATP11B, ATP1A1, ATXN7L2, AZI2, B3GALT1, BACH1, BAHCC1, BAIAP2L1, BAK1, BAMBI, BASP1, BAZ2B, BBX, BCL2, BIK, BLCAP, BLOC1S2, BLVRB, BMPR1A, BNIP2, BRD10, BRD3OS, BRDT, BRI3BP, BYSL, C10orf143, C11orf71, C14orf119, C18orf32, C1orf198, C1orf94, C22orf15, C2CD5, C3orf49, C4orf46, C6orf62, C8A, C9orf78, CACNG7, CALHM6, CAP2, CAPN2, CAPS2, CARF, CASP2, CBX5, CBX8, CCDC12, CCDC152, CCDC34, CCDC47, CCDC62, CCDC91, CCL20, CCL24, CCL8, CCN2, CCNB1IP1, CCNJL, CCNL1, CCNY, CCPG1, CCSER1, CCT8, CD200R1, CD36, CD46, CD5, CD68, CDC50B, CDCP2, CDHR2, CDK14, CDK2AP1, CEBPA, CELF6, CENPN, CEP55, CEP78, CER1, CERS5, CERS6, CFAP141, CFAP184, CFAP20, CFAP43, CFAP77, CFB, CFDP1, CFL1, CHAT, CHMP3, CHMP7, CHODL, CHORDC1, CHRNB3, CHST11, CHST9, CLCA1, CLDN8, CLGN, CLIC5, CLK1, CLK3, CNFN, CNIH1, CNOT10, CNOT9, COA3, COMP, COPS3, COPS7A, COPS8, CORO2B, COX10, COX16, COX4I1, COX6B2, COX7A2L, CPD, CRISPLD1, CRISPLD2, CRPPA, CRTAM, CSNK1A1, CST8, CSTF2T, CTDSPL2, CTR9, CTTNBP2NL, CTXN3, CXCL1, CXCL2, CXCL3, CXCL6, CXCR2, CXXC5, CYB5R3, CYFIP2, CYP2C18, CYP4A22, CYP51A1, DAB1, DAB2, DAP, DAPK2, DBN1, DCDC1, DCLK1, DCP1B, DDI2, DDX5, DEFB115, DEFB132, DENND2A, DEPDC1B, DGUOK, DHX15, DHX29, DIAPH3, DIRAS1, DIXDC1, DLC1, DLG2, DLGAP5, DLL1, DMAC2L, DMBT1, DNAI4, DNAJC1, DNAJC30, DNASE1L1, DND1, DNMBP, DNPEP, DOLPP1, DPPA2, DPYSL3, DRC9, DSC1, DTWD1, DUSP11, DUSP22, DUSP29, DUSP4, DYNC2H1, DZIP1L, E2F5, EDARADD, EDEM2, EEA1, EEF2, EGF, EGR2, EHF, EID1, EIF4E, ELANE, ELK1, EMG1, EPAS1, EPHB1, EPS15, ERC1, ERCC2, ERCC3, ERICH2, ERICH5, ERMAP, ESF1, ESM1, ESR1, ESYT2, ETS2, ETV6, EVI5L, EXOC5, EXOSC5, EXTL2, FABP2, FABP5, FABP6, FAM111A, FAM120B, FAM13C, FAM161B, FAM171B, FAM186B, FAM217B, FAN1, FAS, FBH1, FBLN5, FBXO7, FDX2, FFAR2, FGB, FGD3, FGF14, FGG, FHIP1B, FILIP1, FITM1, FKBP4, FLOT1, FLOT2, FMNL2, FN3K, FNBP4, FOXN3, FRAS1, FRMD3, FSIP1, FTCDNL1, FTSJ1, FXN, FZR1, GAB2, GABARAP, GABBR1, GABPA, GABRA3, GALM, GALNT13, GALNT2, GALNT7, GAN, GARRE1, GATA3, GGCX, GINS3, GJB1, GK, GLIS2, GNAT3, GOLM1, GOLT1A, GPC1, GPR151, GPRC5B, GRAMD1B, GREB1, GRIA3, GSTA4, GSTP1, GTF2A2, GTPBP1, GXYLT1, H1-8, H2AC16, H2AX, H3C1, H3C11, H4C13, H4C4, HABP2, HBP1, HDAC8, HEXB, HEY1, HIF3A, HINT3, HIVEP3, HLA-DRA, HLA-G, HMCES, HMGN5, HMMR, HMOX1, HNF4A, HNF4G, HNRNPA2B1, HNRNPH2, HNRNPR, HOXA3, HOXB4, HOXB6, HOXB9, HOXC11, HP, HSD17B2, HSDL2, HSF2BP, HSPA1L, IAPP, IBTK, IER3IP1, IFIT3, IFIT5, IFNLR1, IFRD1, IFT52, IKZF2, IL17B, IL1RN, IL21R, IL31RA, ILF2, ING5, INTS6L, IPO7, IQCB1, IQGAP2, ISCU, ISG20L2, ITFG2, ITGA7, ITGB1BP2, ITPRIP, IWS1, JADE1, JADE3, JAKMIP3, JAZF1, JPT1, KALRN, KATNAL2, KATNB1, KBTBD3, KCNAB1, KCND1, KCNIP4, KCNQ3, KCNS1, KCP, KDM8, KHK, KIAA0513, KIAA1217, KIF3A, KIFC3, KLF3, KLF7, KLHDC9, KLHL10, KLHL25, KLK10, KLK2, KMT5B, KRI1, KRTAP1-1, KRTAP2-3, LAD1, LAMTOR1, LAPTM4A, LAPTM4B, LARP7, LATS1, LCE3E, LCE6A, LDAF1, LDLR, LDLRAD3, LFNG, LGALS3, LGI1, LGI2, LGR5, LIAT1, LIN28A, LIN54, LINS1, LIPG, LIPH, LIPI, LIPN, LMNTD2, LMTK2, LMX1B, LONP2, LRR1, LRRC3B, LRRC49, LSM5, LUC7L3, LYRM2, LYSMD2, LYZ, MAGED2, MAGI3, MAN2A1, MAP3K5, MAPK10, MAPRE3, MARCHF10, MARCHF9, MAST3, MATR3, MAX, MBLAC2, MC3R, MCAM, MCCC2, MCTS1, MDH1, MEIS1, MEMO1, METTL22, MFAP3L, MFN2, MGAT5B, MGST3, MICOS13, MID1, MIGA1, MIIP, MINDY4, MKRN2OS, MLH1, MLIP, MLLT11, MLPH, MMP10, MN1, MNT, MON1B, MORF4L2, MORN3, MOSPD1, MPND, MPZL1, MRPL30, MRPL42, MRPS15, MS4A8, MSANTD4, MSH6, MTERF3, MTFR1, MTMR11, MTSS1, MTUS1, MTUS2, MUC2, MVB12A, MVK, MXI1, MYLK3, MYO1A, MYOCD, MYOF, MYOT, MYPN, MZF1, N4BP2L2, NAA20, NADK2, NADSYN1, NAT8, NAXD, NBR1, NCDN, NCOA6, NCS1, NDC1, NDRG2, NDST4, NEDD4L, NEK10, NFATC1, NFIA, NFKBIA, NGDN, NHLH2, NHSL1, NHSL2, NIM1K, NINL, NKX2-2, NKX2-3, NME4, NMRK1, NMUR2, NNMT, NNT, NOBOX, NOL4, NR1H3, NR4A2, NRARP, NTN4, NTRK1, NUDT12, NUP85, NUP93, NXPH4, OGFRL1, OGT, OLFM3, OMA1, OR10H2, OR11H12, OR11H2, OR13C2, OR13D1, OR1G1, OR1L6, OR1Q1, OR2B3, OR2J3, OR2T8, OR2Y1, OR52N4, OR6K6, OR8K1, OR8K3, OR8S1, OSTF1, OTUD5, OTUD6B, OTX1, OXTR, PAAF1, PAICS, PAK1IP1, PAQR9, PARD6B, PATE4, PATJ, PCDHB6, PCF11, PCM1, PDCD10, PDE4D, PDGFC, PDHB, PDIK1L, PDLIM5, PDXDC1, PELP1, PET117, PEX1, PGK1, PGPEP1L, PHACTR4, PHF20L1, PHF21B, PHIP, PHKG1, PI4KB, PIGT, PIM1, PIP4P2, PJA2, PKD1L3, PLCB4, PLD2, PLEC, PLEKHA1, PLEKHA5, PLEKHF1, PLEKHG3, PLEKHG5, PLEKHO2, PLEKHS1, PLPPR2, PLTP, PLXDC1, PM20D2, PMEL, PMEPA1, PNP, POC1B, POGK, POLR2D, POLR3GL, POMZP3, POU4F1, PPIG, PPP1R3F, PPP2CB, PPP6R3, PRDM15, PRDM2, PREP, PREX2, PRICKLE2, PRKACA, PRKD3, PRPF38A, PRPF40B, PRR13, PSAT1, PSKH2, PSORS1C2, PSTPIP2, PTPRA, PTPRC, PTPRZ1, QTMAN, R3HDM2, RAB9A, RAD51AP1, RADIL, RAI2, RANBP6, RANGRF, RAP1B, RASGRP3, RASSF5, RBCK1, RBM14, RBM23, RBM33, RBMS1, RBP7, RCAN2, RCAN3, RCC2, RCCD1, RELCH, REXO4, RFC3, RFX4, RFXANK, RGMB, RGS9, RHCE, RHOA, RHOBTB1, RIF1, RIMBP3, RIMBP3C, RIMS1, RIN2, RMDN1, RNASE11, RNASE3, RNASE7, RNF114, RNF125, RNF128, RNF187, RNF20, RNF34, ROCK1, RORB, RPH3AL, RPL19, RPL6, RPP30, RPS11, RPS15A, RPS26, RPS29, RPS3A, RRAGA, RRAGC, RRM1, RRP15, RTL8A, RUFY1, RUMY2, RUMY3, RXRA, S100A10, S100A13, S100G, SAFB, SAFB2, SALL4, SAMD9, SAMD9L, SAMHD1, SBSN, SCAND3, SCLT1, SCN2A, SCN9A, SDCBP2, SEMA6A, SENP5, SERPINA11, SETDB2, SETMAR, SF3B6, SFMBT2, SFR1, SGIP1, SGMS2, SH2D1A, SH3GL3, SH3PXD2A, SH3PXD2B, SHC4, SIGLEC7, SIRT7, SIX1, SIX5, SKA2, SLAIN2, SLC11A2, SLC12A6, SLC22A9, SLC25A12, SLC25A25, SLC25A30, SLC25A40, SLC30A2, SLC35A5, SLC35G1, SLC36A1, SLC39A8, SLC39A9, SLC3A2, SLC6A9, SLC9A1, SLC9A6, SLFN12, SLFN12L, SLITRK1, SMAD1, SMAD5, SMARCA4, SMARCA5, SMC4, SMCP, SMG1, SMIM10L2B, SMIM13, SMNDC1, SMPD4, SNPH, SNRNP70, SNRPB2, SNTB2, SNX16, SNX2, SNX3, SNX7, SOD2, SOD3, SOX2, SOX4, SOX5, SPAG17, SPAST, SPATA31F1, SPATA46, SREBF2, SRF, SRSF8, SS18, SSRP1, ST3GAL6, ST8SIA2, STAG2, STPG4, STRA6, STUM, STX4, STYXL1, SUCLA2, SULF1, SULF2, SUPT16H, SYCP2, SYNJ2BP-COX16, TAF3, TAF4, TANC1, TANGO6, TAS2R39, TAS2R7, TBC1D32, TBCK, TBL1X, TENT4A, TFF3, TGIF1, THAP4, THOP1, TIA1, TIMM44, TIMP4, TINF2, TLCD5, TLE6, TM2D1, TMCO6, TMED7-TICAM2, TMEM114, TMEM125, TMEM126A, TMEM132B, TMEM161A, TMEM205, TMEM214, TMEM221, TMEM235, TMEM263, TMEM62, TMT1A, TMX4, TNFRSF10A, TNFRSF10D, TNFRSF21, TNFSF13, TNFSF13B, TOMM40L, TOMM7, TP53BP1, TPD52L1, TPGS1, TRIM50, TRIML1, TRMT44, TRMU, TROAP, TRPC4AP, TSC22D1, TSG101, TSHZ2, TSNAXIP1, TSPYL4, TSR2, TTC14, TTC19, TTC36, TTC39C, TTI2, TUBB4B, TXLNA, TXNDC11, TXNDC12, UBAP1L, UBE2D2, UBL4B, UBN2, UBXN8, UCKL1, UCP3, UGCG, UGT1A1, UGT1A9, UGT2B11, UNC5D, UNC93B1, UNCX, USF1, USO1, USP6NL, USPL1, UTP3, UTS2B, UXT, VAMP1, VANGL2, VAV2, VCP, VEGFA, VEPH1, VKORC1L1, VN1R4, VPS11, VPS35, VPS4A, VSTM5, VTN, VWA3B, WBP1L, WDR13, WFDC11, WHR1, WNK1, XAB2, YWHAZ, YY1, ZBED11, ZBTB32, ZBTB43, ZC4H2, ZCCHC24, ZEB1, ZFHX2, ZFHX3, ZFPL1, ZMAT1, ZNF195, ZNF213, ZNF234, ZNF354A, ZNF398, ZNF41, ZNF423, ZNF428, ZNF429, ZNF443, ZNF474, ZNF491, ZNF516, ZNF518A, ZNF521, ZNF529, ZNF552, ZNF585B, ZNF587, ZNF594, ZNF609, ZNF623, ZNF689, ZNF699, ZNF749, ZNF804A, ZNF836, ZNF93, ZYG11A
